Paper: PMC6892859 (part 1 of 3)
Gene lists read by software from the paper's tables and supplementary files (Rummagene). Names were converted to human gene symbols, whatever the organism studied; row order is not kept.

Column: 41598_2019_54812_MOESM3_ESM.xlsx-169_common_genes-ACTN1
Caption: with p-values (FDR) ranging from 9.07 × 10−10 to 5.28 × 10−2 (Supplementary Table **3**)  Supplementary Table 3
Genes (168): EPHA1, HAPLN1, DUSP10, HERC2, NTRK1, HECTD4, LHX1, HEY2, TBC1D1, CDH1, FOXO1, ALDH1A1, PPM1A, FGF19, FBLN1, KLK3, MEIS1, CLSTN2, EHBP1, NNAT, NOBOX, EGFR, ADAMTS16, CNTNAP2, BNC2, NTRK3, DIS3, LMX1B, CDH11, CDH5, FGF3, CTNND1, ACTN4, KIT, FOXP1, LINGO2, EPAS1, ERBB3, BLK, PTPRK, GLI1, CREB3L1, FGF5, MAPK9, CDH4, AGFG1, MTSS1, LMO2, ANXA9, CDC25C, BOC, PTPA, ASCL2, FOXL2, EPHB3, LHX6, JAK1, ASCL1, FLT3, NRCAM, IRX4, CDH13, MTMR3, EFNA5, ACHE, EN2, FAT1, ERG, BARX2, CDH8, PTPRD, PTP4A1, GLI2, CSF1R, NEDD4, DLK1, CREM, ERBB2, LCK, IGF1R, ITK, PTPRC, KLK2, HSPD1, FOXO3, GPM6A, MAPK10, CDON, ERBB4, PSD3, FGFR1, ELAVL1, CREB1, PRKCD, FOXL1, PTPRT, JARID2, FGF8, LMO4, EGR1, LRFN2, CNTN2, ADAMTS17, DTNB, BASP1, ROR2, PAFAH1B1, MST1R, ADAMTS6, MAML2, FYN, GNA13, DCC, HIF1A, CHL1, FES, CLDN11, EPHB4, OLFM4, DCBLD1, BHLHE41, ALPL, DIP2B, HES6, PTK2B, EFNA3, SRGAP3, SCRIB, NPAS3, DACH1, EPHA3, LSAMP, HOXD13, GLI3, MADD, MSI1, PSD, LRRN2, DDR2, ADAMTS13, PPM1E, EPHB2, EFNA1, AXL, NEDD4L, LMO3, ABL1, BARX1, TBC1D15, FOXD3, FAT4, FOXF2, MET, NRG1, FGFR3, MACF1, NCAM2, CNTN4, DOCK8, ATF1, LMO1, EPHA7, EGR2, ALK, PCDH8, HECW1, JAK2, CTNNA2

Column: 41598_2019_54812_MOESM2_ESM.xlsx-Suicide_genes_SAG-A1CF; 41598_2019_54812_MOESM2_ESM.xlsx-Suicide_genes_SAG-A1CF_1; 41598_2019_54812_MOESM2_ESM.xlsx-Suicide_genes_SAG-A1CF_2; 41598_2019_54812_MOESM2_ESM.xlsx-Suicide_genes_SAG-A1CF_3; 41598_2019_54812_MOESM2_ESM.xlsx-Suicide_genes_SAG-A1CF_4; and 1 more
Caption: found by chance (RR = 1.64, p = 7.83 × 10−5). Even more, 1/5 (**2**)  Supplementary Table 2
Genes (585): EPHA1, HOXD13, CP, FN1, TBC1D5, DCBLD1, LMO3, EIF2B4, ASAP1, HELT, HEPHL1, CDH7, ADAMTSL3, CDC42SE1, CDH9, BLK, ALK, SIPA1L1, BARX1, PRKCD, MMP16, FLT3, MAPK9, ADAMTS4, MIXL1, CD248, MAPKAPK2, MICAL2, PTGER3, EPHA3, CDH2, GLRA3, DIP2C, DOCK1, FGF12, ASCL2, ARFGAP2, DAZAP1, MADD, ANGPTL2, GNA13, IGSF21, CREB3L3, CSF1R, DGKZ, GBX1, DVL2, CNTN5, MTMR7, FOXL2, CDH24, EGR2, TBC1D13, HOXC5, OLFM2, NGEF, MACF1, PAFAH1B1, NUCLEOLIN, CYFIP2, FAM13B, EGF, EGR1, ARFGEF2, HES6, NCAM1, FBLN2, LEUTX, KDR, RALGAPA2, LHX6, CNTN2, MATK, KLHL25, PTPRO, CELF3, IL6R, MEIS1, BSX, NRXN3, F5, LRRN3, HOXC10, GRAP2, NWD1, LYN, NCK1, MAPRE3, CENPB, FOXR1, MAPK7, MAPKAPK5, DIS3, FES, GLIS1, EFNB2, NRCAM, MAML2, FOXJ1, HERC5, FOXN2, BMP1, BOC, EDIL3, SRGAP3, PPM1M, ARHGEF10, DEPDC1B, PTPRN2, ANXA9, DTX3L, ADAMTS12, CES2, HOXC9, TAB1, HOXA4, HERC3, HIF1A, MAP4K3, KATNAL2, MAPK14, TENM2, FGF14, DCAF4, SGSM3, LINGO2, EVX2, FGF3, PPM1F, EFEMP1, IQSEC1, SDK2, ARHGAP20, NTRK2, PRKCZ, OLFML1, PAK2, PCDHA8, RANGAP1, PCDHA12, FAT4, ABHD5, LRFN5, DVL3, ADAMTS13, MEIS2, DCAF4L2, AXL, TIMP2, EPHX2, ITPKB, IGSF9B, CTNNA2, DIP2B, SPDYA, NETO2, EBI3, NRG4, MSH6, MKX, TBC1D12, EPHA6, DACH1, LCK, HSPE1, ADAMTS2, DOCK2, TBC1D19, ARHGEF3, PPP2R3A, FGL1, ADAMTS14, NFASC, PPM1J, PTPRD, CIT, HNRNPD, PCDHAC2, ITGAL, PCDHA1, ASTN1, BNC2, PTPRE, FGF8, HESX1, PCDH15, COBL, EFNA5, FLT1, HERC6, PLCB2, BDNF, ITM2B, LMX1B, GRAP, EFNA1, ITK, FGF2, CNTN4, MICAL3, JARID2, FGF21, ERBB3, SDK1, ACHE, NT5E, ELAVL2, FGFR3, PSD3, PSD, EPHA5, PFKFB2, IFT57, PPP6R3, DSCAML1, IL11RA, CLSTN2, ADAMTS19, IL16, CDH4, CDH11, CNTFR, OLFM4, NPAS3, RASA3, HAPLN4, CRB2, MYOM2, RCAN1, LMX1A, PTPRM, CMKLR1, INSR, IGLON5, DCHS1, ABLIM2, LTBP4, LRTM2, GCM1, GHR, MICALL1, NTRK3, FOXD3, EGFR, CNTNAP4, ERBB4, JAK2, NTM, CREB3L2, PTPN14, UBLCP1, PPM1E, ACAN, KLK3, ATF1, PPP1CC, NCDN, GBF1, PCDHA2, MSI2, KLK2, PCDHA11, PPP1CB, FBLN5, ROR2, FOXK2, CNTNAP5, ADAP2, FGF18, FAT3, HECW2, EPHB3, CDH23, MAPK10, DIP2A, ADAMTS16, GSX2, DLL3, ABL1, HSPD1, CREB1, CDH15, EPHB2, INSL3, ARHGAP1, GLIS3, PCDH8, GMIP, CDHR3, ACTN1, ROBO2, HES7, FARP1, LMO2, PPM1A, HOXC6, OAF, TENM4, PTPRT, CDH16, DST, CLMN, NCAM2, NINJ2, NT5C2, MAPK11, LRRN2, BHLHE22, MPPED1, TNR, MAPK3, IL31RA, EFNA3, CELF1, CLDN10, FOXJ3, NEUROD4, HIF3A, CRB1, NLGN1, CNTN3, NEUROD6, CHL1, TNNC1, DMTN, JAK1, DTX1, AEBP2, GLI3, ANGPT4, ABLIM1, NEURL1B, FGF5, MET, RAPGEF4, MUC3A, HLX, NECTIN3, ERBB2, CELF2, CDH20, ALPL, CELF4, PTPA, LMO4, ASAP2, CRNKL1, BMPR1B, VCP, APTX, GLDN, TBC1D15, HECTD1, LMO1, MEGF11, ERG, TEK, DBX1, HAPLN3, PCDHAC1, ELAVL4, OTP, CDH19, EN2, IL5RA, CRIP3, MAPK1, HECW1, PTPRS, MAML1, CDC25C, MSI1, ANGPT1, CNTN1, FOXO3, NRG1, NEURL4, EPHA4, DCC, NRG2, ADORA3, CDH10, FOXO1, EPHA7, ADAMTS6, FYN, PPM1G, DNER, ARHGAP28, SGSM1, NEGR1, EHBP1L1, RALGAPA1, NRXN1, EPAS1, FGA, MEGF10, BARX2, CDON, KIT, NPAS4, ISX, IRX4, CDH12, PTPRK, SCRIB, EFNB3, NPNT, DTNA, ITM2C, CDH6, NRG3, EMCN, NEDD4, OTX1, CREM, MYOC, HOXD12, F2, MAPK4, FIGN, ACTN4, DOCK10, LHX8, MKNK2, BHLHE41, RANBP1, FOXB2, FOXP2, EPHB1, P2RY1, TBC1D9B, PRKAG2, NRP1, FOXL1, DUSP18, ELAVL1, DOCK8, PCDHA4, IFRD2, CD40, GIT2, EPHB4, MAPK15, PTK2B, ADAMTSL1, MTMR3, ADGRV1, IGF1R, FAT1, NETO1, MPPED2, FOXF2, APOC2, CDH5, DBF4, ARHGEF19, COL11A1, NTRK1, MYCBP2, GRTP1, CNTNAP2, ASCL1, DCHS2, TBC1D1, FOXP1, FURIN, MAPK12, MST1R, NEURL1, ADAMTS15, LHX9, CTNND1, BARHL1, LRFN2, DLK2, HERC2, CDHR5, NRXN2, VPS29, RALGPS1, OLFM3, ALDH1A1, CDH8, MEP1B, GAS6, INSRR, IL2, DDR2, GLI2, RASA2, HAPLN1, DUXA, ADAMTS17, PCDHA13, PTPRC, PCDHA10, ARIH1, LTBP1, DTNB, AJUBA, DLK1, LTBP2, ITGA2, BASP1, MTMR4, HEY2, MYBPC3, NOBOX, HNRNPA0, NELL1, CEP295, CDK5RAP2, NCAN, FOXN3, PTPRF, PTPRG, C10orf90, HOXA3, FGB, NELL2, AGFG1, LRRN1, FAT2, MAPKBP1, CNTN6, LHX1, HECTD4, GPM6A, DSCAM, IFRD1, FGFR1, CDH13, PCDHA9, GDNF, ALMS1, MTSS1, MTMR9, CDH1, GLI1, EHBP1, ISM2, EPHA10, NEDD4L, FGF19, JRKL, MFGE8, PCDHA5, BHLHE40, PCDHA3, PPTC7, MFAP4, ADAMTSL4, NGF, CREB3L1, ABLIM3, CREB3L4, PCDHA7, ESAM, RGS6, PTP4A1, FBLN1, CDH18, ATAD1, MEGF6, ATF6, CLDN11, PLAA, LLGL2, LSAMP, SIPA1L2, EMX1, ARTN, PCDHA6, FGF1, CDH22, TBC1D3G, RABGAP1L, HEYL, NNAT, DUSP10, LRFN4, CELSR1, FGD3, GPR37L1

Column: 41598_2019_54812_MOESM2_ESM.xlsx-Suicide_genes_SAG-5-HT3C2; 41598_2019_54812_MOESM2_ESM.xlsx-Depression_genes_DAG-5-HT3C2; 41598_2019_54812_MOESM2_ESM.xlsx-Anxiety_genes_AAG-5-HT3C2; 41598_2019_54812_MOESM2_ESM.xlsx-Schizophrenia_genes_SCAG-5-HT3C2
Caption: found by chance (RR = 1.64, p = 7.83 × 10−5). Even more, 1/5 (**2**)  Supplementary Table 2
Genes (1103): IL13, FLACC1, FLAD1, ERAP1, DUSP10, DAZL, SHROOM2, SLC68A1, MOG, RAB3C, KLF5, WBP1L, BTNL2, LTB, NKX2-1, JUP, INHBB, GALNT14, TNF, XPA, GRM7, CNNM2, FADS2, TNIP3, SERPINH1, AFG1L, NDUFB3, ASXL2, ERO1A, LRFN2, GDF7, PRDM14, CHST6, DUSP14, ESR1, MYO6, PSMC6, DPF1, CCDC117, TIMM23, CYP17A1, PSMA4, TMEM123, SSBP4, ADH7, MAD1L1, PLIN3, NOBOX, SIX1, GINM1, FTO, GLG1, KIAA0825, GNGT2, JAK2, BORCS7, ADH6, GRHL1, MICA, DMAC2, TBL1XR1, PPP1R14A, PEX14, KLF11, HAO1, RSPO2, FGF19, POLR2A, SLC45A1, IGF2BP1, EGLN3, ADGRB3, BCAS3, ANP32A, CCDC170, CPS1, PDE4D, KCNH1, MXI1, CUX2, GALC, FGF4, NGFR, GSTM1, HAP1, ACTR1A, DTYMK, PRPH, ELL2, PIGU, HECW1, LRRC34, LMO4, ZNF512, MSMB, ACACA, DEF8, STC2, TACC1, LDLRAD4, EBF1, SPRY4, MAP3K1, LIPC, CTNNB1, SLC45A2, HELQ, PYGL, TBX5, ERBB4, NAT2, VCAN, HCN1, GNPNAT1, CDCA7L, KRT78, MECOM, FGFR2, HECTD4, THSD7B, OVOL1, BARX2, CYS1, ZBTB10, EIF2AK4, HNF1B, SLC25A21, NXN, UBE2T, CHRNB4, MACF1, SYNRG, FOXF1, OR52N2, TSHZ1, OSBPL3, SLC4A7, ATG4B, MCUR1, RFX6, PRRT1, GKN2, RANBP9, EBF2, BCAR1, KLHL18, JAG1, NSF, DDHD1, ALDH1A2, FABP5, SOX9, HYKK, BRCA2, MTRF1L, PHLPP2, BMP2, LNX2, PDLIM5, AIG1, IFNL3, TFRC, RAD52, FBP1, ETFA, CXCR5, OPCML, KCNQ3, FGF3, NAA25, CHRNA5, LDHD, SLC22A1, NCAM2, LAMA1, NLGN3, TMPRSS2, PSORS1C1, MMP27, GSDMC, ETAA1, SEMA3E, P3H2, LINGO2, MTAP, GRIK1, PAN3, EGFR, ABHD8, VTI1A, TPCN2, PIEZO2, NANP, FOXL1, FOXE1, PTPDC1, BCL2L15, NFKBIZ, HEY2, PTK6, CASP10, ZFP36L1, GAS2L1, HPGDS, GTF2H1, MKLN1, KLK2, ITPR2, GLB1, FOXF2, MX2, RBMS3, RASL10A, ZNF577, CBX8, BICC1, TET2, SLC22A3, PTPRJ, IRF4, ETS1, UBE4B, METAP1, GRB10, FBXO5, RUNX1, NEDD9, SEMA5B, TP63, LTO1, ADAMTS13, KATNA1, TNNT3, LENEP, SPATA33, GEMIN4, ZNF512B, BICD1, ASZ1, EHBP1, GAS2L3, HSCB, CUEDC2, ARID1B, TRIP13, LIPG, RHPN2, ATP6V1A, FGF10, FSTL5, TIGAR, AOPEP, HERC2, CERS2, CEP57L1, PKD1L3, RSPH3, OR4F15, SEC16A, SLC30A8, UGT1A8, PTPN7, PDGFB, MTCL1, ITGA6, ELK3, DIP2B, BIRC3, ROPN1L, TMEM129, KLF4, C22orf31, CFTR, TXNDC16, CDKN2A, HOXB13, NCOA7, TMEM170A, SLC25A28, ZFP1, GDI2, FBN1, CTNNA2, POLR3B, PRKN, CBX7, ARRDC3, RASSF6, STYX, SESN1, TACC3, LARP4, N4BP2L1, TTC33, CHMP4C, SNX16, BLK, MRPS30, CLPTM1L, HAPLN1, TH, FAM234B, WNT4, CSRNP3, ZBTB16, ARHGEF10L, SPSB2, ZBTB46, BABAM1, CTSK, WHR1, TBC1D3, KLF12, PARD3, WDFY3, DUSP23, SCYL2, ALB, SLC41A1, FABP12, DTNB, PTPN2, HHLA1, UCKL1, ABHD16B, SPOP, DXO, GRID1, ROS1, SLC22A2, RNF43, HEMGN, SLC25A44, HEATR3, FNDC11, WNT2B, TAP2, URAD, SMARCAD1, HLA-DOB, PBX2, HLA-B, SIDT1, ANKRD17, SKA2, GPR137C, ABCB5, SKIC2, GRIN2A, RFWD3, PDZD2, TCF3, C4B, LAMA5, ZNF652, NCBP1, LAMC3, BOD1, KCNN4, INS, PSORS1C2, OR5V1, MMP10, TSBP1, GSX1, C6orf15, TMTC1, TAF1B, PHLDB1, TTC9, GPR179, USF3, ARID5B, MRTFA, PCNX1, PARP4, PLEKHA6, TSTD2, BCL3, TGFBR2, FGF23, POLR1D, SRP14, NCOA2, PRKAA1, AR, CD86, SUFU, DMRT1, SYNGR2, TNFRSF1A, SCAF8, TIPARP, LRRN2, FBXL15, CCND1, SPARCL1, MMADHC, ATP1B2, HTR3B, NR1H4, MYRF, HBS1L, LYPD6, LSAMP, ADO, ANKS1A, ADGRF3, EIF4B, ATF6B, C17orf78, MIER3, SP4, CENPE, REL, CCDC190, CLSTN2, PSMC3IP, GRAMD1B, HIPK1, CATSPER3, NAPG, HLA-DQA2, ZNF230, EIF2S2, OR2C3, SKAP1, NTN4, DLX2, GALNT3, VAMP5, DHX35, MRPL45, ARNT, ABRAXAS1, THADA, COX15, TICAM1, HNF4G, APOM, LRRC31, GMEB2, SMG9, KITLG, LIME1, CBX6, CKS1B, HPSE2, COL15A1, YAP1, PLEKHG6, CDSN, ANO7, B4GALNT2, GPRC5A, UTP23, SRC, GRP, PAPOLG, EGFL8, ECT2L, ATF1, STK25, MALRD1, ARL3, CYP1A2, CRTC1, BCL2, TNFRSF19, LPCAT1, SMG6, DACT1, OR5AL1, GPATCH1, EFCAB11, KCNA3, RCC2, ZNRF3, PTGER4, POU2AF3, ELL, SIVA1, INSIG1, SOCS7, ABO, ALDH2, CACNA2D3, ZBTB18, ABTB3, FRY, BOK, CYCS, TAGAP, IL4, GPR143, CCHCR1, MMP7, RAD51C, ATP9B, CDC42BPB, SLC12A7, RAD51B, CASP8, BARX1, MC1R, PAX8, PADI6, PTHLH, SAXO1, TP53, HLA-A, LSP1, MACROH2A1, HRH3, TTC28, PGD, EZR, GPX6, CYP19A1, ZFHX4, ERC2, CDKN1A, GDPD5, BUD13, CDH1, NEK10, BMF, MTG2, IFNL4, FADS1, TMEM231, GPATCH2L, NELFE, POU5F1B, ATF7IP, TNS3, EXOC2, SFPQ, ARFRP1, NOL10, TEX14, SLC14A2, EIF3H, BNC2, CSGALNACT1, LAMC1, SLBP, MIPEP, FOXP1, SLC17A8, RNF146, BIRC2, GREM1, NUDT11, GATA5, LTA4H, KRT5, C10orf95, TNFRSF6B, TGFB1, PLEKHM1, WWC3, COPG2, EOMES, RXFP1, LDAH, HNF1A, AKT1, CTDSPL, METAP1D, NRG1, SH3PXD2A, TPRG1, FAM227B, KARS1, GPSM3, SUGCT, PLCB1, CUX1, AGPAT1, RNF182, MYRIP, EEF1A2, TNFAIP6, CFL1, SLC10A5, BPTF, AIF1, ZMYM4, FLT3, TGFBR1, TNFRSF13B, ADCY2, MMP2, DAB2, HLA-DQB2, EWSR1, CRP, TRIM37, MTX1, HLA-DRB5, ESR2, FGFR3, SIX4, ARL4C, RYR2, NCR3, CIROZ, CYBC1, ZDHHC11, PDX1, KRT85, TASOR2, PHACTR2, ANKLE1, HDLBP, RNASET2, PRAC1, SURF6, STMN3, ARMC9, DCST2, EYS, IKZF1, ADH1C, CHEK2, SAMD10, GUCY1A2, DCBLD1, SNX32, ENTPD7, PADI4, NEBL, MCM3AP, NDFIP2, PPP1R15B, EEFSEC, TMOD1, METTL4, TYR, HAPSTR1, FEN1, POLD3, TOM1, RPL6, HCN3, KLF14, SYNJ2, BRIP1, CCDC121, MGAT5B, SCARB1, ADRM1, MRM3, PLA2G6, HOXD1, WNK1, ZBTB7B, DOCK8, SBF2, FGF6, CDYL2, ULK4, APOBEC3A, DCST1, FRMD6, VPS53, FMN1, TRIM8, SMAD3, TNFSF10, ACTL7A, PRKAR2B, GABARAPL2, ABCC4, TBC1D3F, SHC1, BACH1, TPH2, CSNK1A1, UGT1A10, NEU1, CDCA7, TARDBP, PPIL3, HLA-DQA1, PPFIBP2, ZFAND1, TBXAS1, PHOSPHO1, ACAD10, INTS10, RNF181, PLXNC1, TERT, MUS81, HLA-F, CTBP2, ABCC2, BAG6, CFDP1, SYNPO2, CYRIA, RETREG3, SSBP2, DMRTA1, SLC1A1, STN1, LILRA3, GATA3, VAMP8, PAX9, SLCO3A1, ATE1, NALCN, CTRB2, PDE4B, PPDPF, PBXIP1, PREX1, CEBPE, TPD52L2, ABI3, MED13L, XXYLT1, ERCC2, CWC27, SRGAP1, SIAH2, EMID1, NOTCH4, JAZF1, ZNF283, LPXN, TBL1X, PTPN23, SRMS, MLKL, PRCP, MCF2L, ZFP57, NPAS3, FKBPL, SKIL, FARP2, GPC5, PIK3C2B, CLK3, NOC3L, HLA-DRA, SEPTIN4, SMAD6, CYRIB, PRKCI, SLC2A4RG, TRMO, TDP2, PRPF6, ARHGAP23, DPP6, THBS3, EZHIP, RAD23B, VGLL3, ECHDC1, FA2H, CDK10, CCND2, TBX1, DCC, CUBN, ARMC2, CHRNA2, IL1RAP, ADH1B, LYPD5, ANKRD16, PMVK, KRT8, LITAF, MCL1, TADA2A, IMPA1, PPT2, SPMAP2, TGM5, UNC5CL, GPX5, SKIDA1, B9D2, EPHA7, CLDN11, PITX1, BIK, GOLPH3L, JARID2, MSH5, RHOU, MSRA, RALY, MYCN, GMCL1, NR5A2, TAL2, ASIP, OPHN1, CCDC88C, RHBDD3, POU5F1, HTR3C, SLC14A1, PPM1E, DNAJC1, MYB, PARP11, USP44, TPPP, CLK1, OCA2, CFAP44, CIITA, ZFP91, ADAM29, NPFFR1, PARP1, KREMEN1, STXBP4, TNRC6B, TMEM38B, SMAD7, EPAS1, HYCC2, CHD6, ROR1, WSCD1, AGR3, FBH1, HSPA12A, WDR43, HLA-DRB1, MYEOV, MIER2, KIF1B, ZNF462, RSPO1, ITSN2, PTPN22, CEACAM21, BMP4, PAXIP1, LRIG1, DNAJC5, SH2B3, RMDN2, TAFA5, DLST, LILRA5, ABCB4, NOS1, PMP2, ADSS2, BRD9, ARHGEF5, FERMT2, UBAC2, CHRNA3, MTUS1, LGR6, SLC7A3, ZNF429, TNS2, RAD21, SLC35D2, RGS22, PARG, RTEL1, USP38, COL1A1, FOXQ1, CDH8, MBIP, HLA-C, ARL5B, LPP, TCF7L2, SLC6A18, ADAMTS6, SLC6A3, GPN1, BAK1, TCF19, GOPC, CABLES2, COL6A3, CNTLN, KCNC4, N4BP2L2, NRIP1, MAGI2, ARAP3, CYP1B1, RBBP8NL, SPATA31H1, TENT5A, ASCL2, SLC50A1, SOX4, ADAR, ACVR1B, NKX3-1, AP4B1, SPICE1, CADM1, EZH2, NAF1, TSGA13, PRC1, ZBTB20, GABBR1, PSD, XBP1, FOXO3, ZC3H11A, ACTA2, KCNE4, CTRB1, FABP4, WDR59, CNTN4, DNAH11, ITPR1, PSD3, ADAMTS17, IRX4, DDC, DLX1, PKHD1, AGER, CEP72, THAP4, CFB, KCNN3, PAG1, CD9, PYGO2, PRPSAP2, RIF1, CEP85L, PIP4K2A, RAD51AP1, CCNE1, GLOD4, FAM91A1, PTGDR, GCSAML, NABP1, RPS21, GKN1, CLEC3A, TRIM31, EFNA3, GGCX, ADAM12, TFEB, HELZ2, RNGTT, NAALADL2, BCL6, MAP1LC3B2, TLCD3A, ATM, ST6GAL1, RGS17, GRM4, MMP8, RIT2, MICB, SLC7A8, ACTRT3, ASH1L, NUDT10, MYNN, AS3MT, ADAT1, EFNA1, MYO1D, IGF2, ACTN1, TNXB, CDKN2B, CAST, TBX3, KHDRBS2, CDX2, NID2, CHST5, ZBTB38, MYC, AHR, AP1B1, MDM4, PSCA, KCNMB2, BCKDHB, BRAP, CABLES1, SCG5, RRM2, CHST9, TENM3, TRPS1, APCDD1, SFXN2, DPM3, AVP, GOLGA3, ADAM15, EGR2, TGM3, DDX52, PRKACB, AFM, ETV6, RNF5, C4A, LHPP, MUC1, FOXP4, MLPH, TUBA1C, MTMR3, NKX2-3, HLA-DQB1, CUTC, CYP21A2, ATOH1, PRLHR, TSPO2, HOXB2, NAA50, ST3GAL1, KLK3, HOXD3, PLCE1, NCOA1, PCBD2, KIF3C, OR8U8, TOX3, SLC10A2, STING1, MYL10, TFF1, DOCK3, GNG2, DCLRE1B, LMTK2, ANXA9, MLLT10, XAGE3, SLC6A19, MDFI, PHB1, LIMA1, POT1, BOC, TMEM45B, EFNA4, UCK2, ITGA9, ERBIN, C2, MMP20, SLC25A26, HOXB1, SALL3, SP8, OSBPL2, ZNF365, CDKAL1, WDPCP, ANKRD30A, GPRC6A, FADS3, ISYNA1, ZMIZ1, ZEB2, COX11, ZGPAT, TEX11, CDC42, RNF149, SATB2, COX18, TAB2, SETDB1, ADNP, ST6GALNAC3, HTR5A, ADAMTS16, NKD2, AFP, GPR37

Column: 41598_2019_54812_MOESM2_ESM.xlsx-Suicide_genes_SAG-ABCG2; 41598_2019_54812_MOESM2_ESM.xlsx-Depression_genes_DAG-ABCG2; 41598_2019_54812_MOESM2_ESM.xlsx-Anxiety_genes_AAG-ABCG2; 41598_2019_54812_MOESM2_ESM.xlsx-Schizophrenia_genes_SCAG-ABCG2
Caption: found by chance (RR = 1.64, p = 7.83 × 10−5). Even more, 1/5 (**2**)  Supplementary Table 2
Genes (1012): NPRL2, TUSC1, STAT3, CTCF, MYO1A, PACRG, SOX11, CST5, PHLDA2, DKK3, PRKN, CD44, BNIP3L, ST7, AIMP1, CRIPTO, EMP2, PF4, ADAMTS9, CSRNP1, NR4A1, CDH17, LLGL1, RHOB, NEURL1, HINT1, EAF1, NRF1, ATR, MT1G, MAL, SIAH1, CPNE7, PCDH17, LIFR, WNK2, HIVEP1, CDKN2A, FYRD1, MAP3K8, RARB, DIRAS3, CCN6, MYH9, MTSS1, CYB561D2, PRKCE, DCDC2, PRDM1, ZBTB7C, SEC14L2, ZC3H10, LOX, NUAK1, TIMP3, SOX15, EIF3F, THBS1, DSP, AXIN1, SYK, JUP, TNFRSF12A, TGM3, STUB1, HTRA1, MAP3K4, PLK1, FLCN, SLX4, SHISA3, ZNF382, PPP3CC, CHEK1, RASSF5, GLS2, EED, PTPRT, GLI1, TOM1L2, ZNF185, NHERF1, CUL1, NINJ1, RAB7A, MTUS1, THSD1, SH3GLB1, BIK, PEBP1, CTNNA3, INTS6, MDC1, HTATIP2, CCNC, SIRT1, SLIT2, SETD2, DOK2, HLTF, DNAI7, NIT2, HRG, TUSC2, PTPN2, BLNK, DDB2, RAD51C, EZH2, DDX3X, CADM1, NRCAM, CYB5R2, LEFTY1, BIN1, PGRMC2, MCC, CAV1, UFL1, TNFRSF18, PPP2CB, UBIAD1, HBP1, SPRY2, KDM5A, TFAP2A, TWIST2, ERBB4, BAP1, CASP8, CHD5, PRICKLE1, DAPK1, ONECUT1, TGFBI, CHFR, BECN1, NOTCH1, TFPI2, CNTNAP2, EHD3, BANP, WWOX, BBC3, PLCB3, KIF7, UNC5C, AHNAK, KDM8, PAEP, FOXO3, PTPN1, TNFAIP3, TRIM13, BTG4, FAS, PTCH1, NUPR1, LIMD1, ALDH1A2, GREM1, PYCARD, BRSK1, PRKCB, TXNIP, CCDC154, IRAG2, RBM5, GPRC5A, NEDD4, BATF2, RAB25, FOXD3, CMTM3, CXCL14, ECRG4, SUFU, RINT1, IGFBP3, PLK2, FBXW7, RASAL1, CXCR2, TSC2, FOXL2, CAT, BEX2, LXN, CDKN1C, PEA15, PPM1A, RPS6KA2, SYNPO2, RACK1, LMNTD1, NOTCH2, RCHY1, VEZT, DNMT3A, DIABLO, GSTT1, EGR2, SPTBN1, MADD, PTCH2, DSC3, CADM2, ANXA7, GNMT, IRAG1, RASSF1, EI24, BLM, RNH1, MST1, STAT5A, OSCP1, MOB1B, SPARC, USP12, FOXO6, RPS6KA6, IRX1, SMARCB1, DNAJA3, PLCD1, GPC3, IGF2R, PKNOX1, TSG101, PINX1, SOCS1, OPCML, DUSP22, EHF, PHLDA3, ZYX, PLAGL1, MAD1L1, CYLD, PROX1, TP53BP1, RASSF4, FXN, NR0B2, SDHD, DLG1, INPP4B, DEUP1, NAPEPLD, LIMA1, MBD4, RNASEL, NF2, SCRIB, PAX5, IL17A, HIF1A, CDKN1B, ARMC5, LATS1, WNT11, DCLRE1A, GATA5, EPHB6, PDS5B, SPRY4, SDHB, LAT2, NME1, MLH3, ZFHX3, IRF3, SPARCL1, MAP4K1, BLID, DNAJB1, KANK1, DUSP6, PCDH10, DMTF1, LZTS1, PAX6, GJB2, HECA, RASL11A, ARID1A, RASAL2, CDH4, JDP2, SPINK7, EEF1A1, EXTL3, PCDH9, THBD, PPP2R1B, EXT2, MLH1, VDR, NPAS2, KLK10, CIZ1, SEMA3F, ZFP82, VWA5A, USP33, ITGB3, DCC, TSC1, SIRT4, EFNA5, NNAT, IER3, DCN, NDST4, DMBT1, TET2, POU2F3, GATA4, WIF1, EDA2R, NRBP1, RUNX1, ANGPTL4, ABI2, ADAMTS8, CDK6, PHB1, FLNA, RB1CC1, RASL10B, SLC39A1, CDK2AP1, MYBBP1A, SHQ1, E2F1, NTRK3, UNC5B, DUSP9, CBL, HOPX, AMH, ERRFI1, KL, HIRA, TGFBR2, HTRA2, SAA1, ATM, PIN1, MNT, SEMA3B, DIDO1, TNK1, BMPR1A, IQGAP2, RITA1, KMT2C, HACD4, CAPG, ARHGEF12, DUSP1, RASL10A, CHST10, VEGFA, SYT13, BAX, PTPA, CLDN23, RAP1GAP, SERPINB5, IGFBP7, VHL, CDX2, GANAB, DAB2, CDKN2C, TTF1, KLF10, PANO1, KCNRG, CACNA2D3, DLC1, MT2A, RNF8, ERF, AKAP12, SAFB2, SYNM, DACT1, CSNK1A1, LGALS7, IGF1, RASSF10, AMER1, ACY1, EGLN1, NF1, PARK7, BLCAP, UCHL1, SMARCA2, STK10, MUS81, DENND2D, PAIP2, VPS53, BCL10, PAFAH1B1, DEFB1, GSDME, FOXP3, SOX1, ECT2, GKN2, TNFSF9, RBP1, BTG3, SAFB, CFTR, HCAR2, RBM6, CREB3L1, ZHX2, NR1I2, TIPE2, PHC3, WFDC1, ITGA7, SALL4, PML, RBL1, TRIM31, ALOX15, DPP4, CTCFL, PTPRD, TP53INP1, EAF2, EBF3, GLIPR1, TRIM3, EPHA2, ZNF292, GPX3, CADM3, PLD1, SCYL1, CCN2, TNFRSF10A, TREX2, PHF6, TP53, NCOA4, MFSD2A, SOD2, AHR, FBXO31, ZBTB4, L3MBTL4, DFFA, CEACAM1, PCDH8, NDRG4, ARB2A, MARVELD1, GAS1, OLFM4, ESR2, SIK1, NKX3-1, EPB41, BICRA, BASP1, BMP2, MT1F, RAP1A, THRA, SHPRH, ATF3, TNFSF12, CDKN2B, ARID2, FHL1, AIP, HDAC1, ANAPC1, TANK, SSBP2, HACE1, CDH1, GADD45GIP1, GPC5, IRF4, MST1R, SMAD4, RNASET2, PTPN13, MCM9, BCORL1, ARHGAP29, MEN1, DUSP26, ADARB1, RHOA, LEFTY2, HOMER2, CCDC136, AHCYL1, MYO18B, CUL2, GORAB, IKZF2, RASSF3, CNOT3, SFRP2, EEF1E1, TSPAN32, TRIM62, ARL6IP5, IGFBP4, STARD13, EXTL1, BRMS1, CADM4, KDM6A, FOXO4, IFT88, RUNX2, ETV6, TBX5, MARCKS, CASP5, RTN4IP1, RBMX, FOXA2, DMD, SKIL, FAT4, CYGB, BCL2L11, SMARCA4, DOK3, AIMP2, AXIN2, ZMYND10, TMPRSS6, KLF4, ROR2, RASSF8, PAWR, PPP2CA, PCDHGC3, ISG15, PRKCD, RUNX3, ID4, CYB5A, CXXC4, DACH1, PDSS2, LRRC4, ACVR1C, FUS, CDH5, CCNDBP1, CD4, CLDN1, APAF1, SDHA, TRIM24, IGFBP5, PRKAA2, WDR48, G0S2, TCF4, ASXL1, CEBPA, PHLPP1, GNAT1, YAP1, MAT2A, EYA4, IL17RD, BRCA2, DAPK2, UNC5A, PDCD4, UBE2QL1, PLA2G7, EPHB4, IGFBPL1, APC, CRNN, HSP90B1, SOX7, IRF8, IKZF3, EPHB3, TRIM15, ADPRH, ZNF668, PYHIN1, UHRF2, PCGF2, SMYD4, CLU, ST13, CIC, TAT, PTPRK, TOPORS, PFN1, AIM2, THRB, TGFB1, ITGAV, SPI1, CAVIN3, SASH1, TRIT1, SPINT2, CXXC5, PPP2R5C, GTPBP4, FBP1, ASCL1, DAPK3, GJA1, PRDM2, MOB1A, IRF1, RPL10, FBXO25, NDN, CDKN1A, ETS2, GSN, GADD45G, SCUBE2, BHLHE41, CAMK2N1, DLEC1, ZBTB18, PHOX2A, PBRM1, RECK, SALL2, PGR, KLK6, ZMYND11, HSPD1, TP63, NOP53, AFAP1L2, GKN1, NKX2-8, CABLES1, SOCS3, KLF5, SIRT3, CXCL10, ING5, PAX4, LRIG1, RHOBTB2, BCL6B, PIWIL2, ANP32A, GUCY2C, KDM3A, SMARCC1, PLAAT4, RPL11, BMPR2, FOXC1, PRDM4, DDR2, LATS2, SH2B3, RBBP8, SFRP4, ZNF366, SIRT2, TCEAL7, SP100, SERPINI2, PLXNC1, AZGP1, EXT1, UVRAG, PIAS1, PEG3, BCR, NUMB, BRD7, CXCL12, IFI16, ING2, UBE4B, KIF1B, CMTM5, FANCG, NOL7, SUZ12, TMEFF2, CHEK2, ING1, ROBO1, PNN, CDC73, EPAS1, PPP2R2C, SRGAP3, AJAP1, RBL2, RNF111, NOTCH3, FADD, SMCHD1, TMEFF1, FOXP1, TMEM127, BMP4, KAT5, SMAD2, LSAMP, PLAAT2, CBX5, RPL5, LIN9, NRSN2, PLEKHO1, CST6, PALB2, TSPAN13, ESRRB, NR4A3, PTPN11, VIL1, EPHA1, PDLIM4, RAD23B, DUSP5, ELOA, GALR1, ITGB1, PKD1, LHX6, ILK, UNC5D, PLA2R1, PDCD5, MT1M, EMP1, WNT7A, MAP2K4, EDNRB, DIRAS1, EZH1, SLC39A4, STAT1, TSSC4, FOXA1, TP73, SFRP1, WNT5A, DLK1, MIA, HIPK2, CHD1, HNF4A, RASSF2, PPP1R1B, DKK1, CNN1, THY1, STK11, MAPK9, ACHE, IGFALS, TCHP, HEPACAM, PRKAR1A, MINDY3, SIRT6, NBN, OSGIN1, ZBTB16, RPRM, MAPK10, HSPB7, PTPRC, LTF, BRINP1, RB1, SLC5A8, PLK5, ARL11, S100A2, PHACTR4, BMAL1, H2AX, TMPRSS11A, S100A11, KRIT1, MZB1, XPO5, CDK2, FHIT, ANXA1, CTDSPL, MSMB, VIM, YPEL3, MSH2, SCGB3A1, COPS2, MAX, SAMD9L, BTG2, CTNNBIP1, HOXB13, GADD45A, XRCC5, RBMS3, BMF, TAGLN, IKZF1, NGFR, CEBPD, HIC1, PTPRJ, CASP2, ZFP36, PPARA, PTPN23, CDCP1, TPTE2, PRR5, CNDP2, EGLN3, GADD45B, NFKB1, CD82, FOXO1, ATMIN, PLA2G2A, ARG1, PRODH, MXI1, CTNND1, ADAMTS18, TGFBR3, DAB2IP, RBM4, PDGFRL, CCAR2, ESR1, SGMS1, RBM38, CSF2, NPM1, NUP98, PRDM11, AIF1, UIMC1, FZR1, BRCA1, CAMTA1, CSMD1, GSK3B, NDRG1, DENND2B, ZFP36L2, SEPTIN4, RBM14, FH, STRADA, SELENBP1, EXTL2, PANX2, COP1, ARMC10, E2F3, ZBTB48, CTNNA2, AKR1B1, PRKAA1, MTAP, RANBP9, PRDM5, E2F2, TCF3, ASS1, TTC4, ITGA5, FBLN1, EGR1, NSD3, XAF1, DOK1, ING4, TRIM32, IL24, AGTR1, RND3, FABP3, DPH1, BMP10, ESRP1, CHUK, RNF144A, PLCE1, ZDHHC2, WT1, KRT19, HDAC3, KLF6, NEDD4L, TSC22D1, DNAJB4, NFATC2, BTK, SKP2, LHX4, TES, HPGD, FRS3, LITAF, IRF5, EPHA3, CDO1, TSLP, HIVEP3, PLAAT3, RNF180, LRRC3B, PPP1CA, AHRR, TP53BP2, PTPN12, BRF1, DNAJC11, TCF7L2, DND1, CUL5, PTGDR, SPOP, GBP1, VSNL1, SRPX, GGNBP2, MIA2, TNFRSF10B, WDR11, EPHB2, ALOX15B, MME, NDRG2, ING3, DICER1, POU6F2, GSTP1, NCOA5, PPARG, DNMT1, GABARAP, BARD1, CDH11, ARF1, PARP1, GRIN2A, CREM, NR2C2, LRIG3, CDH13, SFRP5, DNMT3B, FLT3, ZIC1, FBXO32, CBFA2T3, RIGI, KISS1, RBBP7, FAT1, TBL2, TRIM35, PTEN, RPA1, PER2, FRK, CCAR1, SFN, MCPH1, PHLPP2, PDX1, KDM3B, LRP1B, PPM1L, FBXL13, PTPN6, HTRA3, CITED2, RTN4, CUX1, EPB41L3, CREBBP, IDH1, DCUN1D3, ALPL
